Source: Rummagene, which extracts columns of genes from supplementary tables. Genes are given as human symbols even where the study used another organism, and not in the table's order.

Genes (1425): RPL13, ACVRL1, LGALS3, IL2RA, SF3A2, ITGA4, GSTA1, SCN8A, LIG1, NDUFAF2, KLK1, PCSK1, KCNK10, MMP12, G6PC1, SLC9A1, YES1, CALM1, NDUFA5, ESRRG, DDR2, SIRT3, DCK, FADS1, DIO1, LTA4H, CD3E, TAF1, MAP2K7, PDGFA, EGFR, PRKCH, PIN1, NDUFC1, HDAC3, ABL1, FKBP1A, NOS1, GRIK2, DHODH, BHMT, ERBB2, PTPRA, TNFRSF1A, TPO, PLCG1, FEN1, LPAR1, KDR, HEXA, IRAK4, PSMB1, STAT5A, GNA11, KCNB2, TLR4, PDE7B, ROCK1, TP53, GABRE, KCNA1, ENPP1, APLN, LCP1, CYP3A5, ASAH1, TRPM8, F13A1, ATP1A3, CCND1, JUN, CCR5, COXFA4, ALPL, IL6R, IMPDH2, PSEN1, TBXA2R, BIRC2, NDUFB11, NDUFAF1, ATIC, FYN, PI4KA, KCNK9, XDH, TUBB2B, MGMT, F2, APEX1, GC, CACNA1I, RAMP1, CD40, GBA1, PTPN6, CHRND, KLK4, SLC6A3, TXNRD1, S1PR1, CACNA2D1, CCNT1, HNF1A, IGF2R, MAPK7, CCR2, WEE1, TACR1, S1PR5, CYP19A1, SUPT5H, HTR2B, AMY2A, CDK1, IGF1R, INPPL1, TRPM2, AKAP9, RBP4, PTGS1, SERPINE1, TEK, CACNA1H, SMARCB1, HTT, TAB1, TUBB, ESR1, ATP1B1, U2AF1, NDRG1, PARP3, ADAM10, CNR2, GLA, EPHX2, IL23A, CALCA, GHRHR, TYK2, NCOR1, NOS2, PTPRC, BIRC3, POLR2I, NDUFA10, CENPE, KCNG4, MAOB, DRD4, RUNX1, KCNQ1, PGA5, RPS9, TNFRSF10A, NEK2, HSP90B1, NDUFV3, SGK1, SHC1, HSD11B2, KCNH7, CEL, CACNA1D, TNFSF11, COPA, GRIN2A, MAOA, KEAP1, PDE2A, ARHGDIA, BMPR1B, ZMYM2, CLCN2, HEXB, MAP2K4, MDM4, CA4, DAO, PRPF19, EDNRA, GHSR, ADAMTS1, F2RL3, CYP3A43, CACNA1S, SCNN1B, CTSH, HCN3, SLC12A3, GCKR, AKR1B1, TUBB4A, SLAMF7, SLC22A6, INSR, ADORA2B, ADH1A, PROC, RAP1A, KAT6B, TLR2, SUZ12, PIK3CA, P2RX4, CAMK2A, CXCR3, MARK2, MAP2K3, SRD5A1, AVPR1A, SSTR5, RORC, TCF7L2, PDE6G, RARB, TLR8, ANPEP, EIF4E, SCN4A, BCL2L2, DLK1, NFKBIA, RPL4, CPB2, CYP2A6, ATRX, FGFR4, PTPN22, ESRRA, TSC1, NDUFB10, ANKK1, CXCL8, SLCO1B3, CYP11A1, FES, PTPRF, LPL, ITK, MTNR1A, CYP3A7, EGLN3, PIK3C3, SUPT6H, SLC1A1, NDUFS5, KCNQ3, FSHR, NFKB1, CHRNE, HSP90AB1, MTTP, CRHR1, LHCGR, CHRNA3, STAT1, PSEN2, NDUFA6, GHRL, PIK3CB, ADORA3, TRPV4, ABCC9, ATP1A1, SREBF2, RGS4, LGALS1, KCNA5, LIPG, CMA1, ATM, SCARB1, KCNS3, BCOR, MYLK, RAD51, HTR1D, CDC25A, PADI4, RRM2, CA9, CDC73, TLR9, SIRT1, MMP1, PCSK9, PSMD7, NR1H4, NTSR1, CYSLTR1, CPT1A, VAV1, FHIT, LDLR, NDUFS7, NDUFB2, MC1R, VCP, KCNV2, PTCH1, HRH3, GABRQ, TERT, NOX1, SUV39H1, CAMK2D, KMT2C, CXCR2, CD33, LEPR, CYP2C9, COXFA4L2, THRB, MAP3K11, TK1, OPRD1, CPS1, CYP11B2, PRKDC, KCNS1, CDK7, KCNQ2, CHRNB2, MLH1, GRIK3, NDUFS2, NPY2R, LGALS9, HDAC6, NR1I2, NR4A2, CCT4, PPIB, RXRA, NDUFS3, CDA, AMER1, SRSF3, GSK3B, CA13, MYH9, EP300, CA5A, PPP2R1A, HDAC7, CFTR, HRH1, NDUFB9, IL17A, PLD1, GHR, KCNK2, AR, GCLC, TRPV1, IL2RG, TUBA1A, ARG2, PTGES, PSMA3, PBRM1, PRTN3, P2RX1, NUP133, PRKCQ, PNLIP, SLCO1B1, KCNA4, IL1A, KCNK18, NDUFAB1, CDK5R1, TRPA1, C5AR1, ETF1, ARG1, U2AF2, SLC22A12, SPHK1, PDE6D, GABRG2, CNR1, TGM2, NOD1, FLT1, OPRK1, ERBB3, SRGAP3, EIF3I, MAPK8, PRKCE, ADORA1, ITPR3, NR1H2, SCD, NNMT, PKD2, AKR1C3, RPA1, SCNN1G, AKR1C2, NUTM1, GABBR1, AMPD1, NSD2, CTSC, NOTCH1, DHCR7, ANO1, HSPB1, TBK1, GLI2, ITGAV, XBP1, AGTR2, PDE6H, MAPT, NDUFA8, NDUFS4, HDAC1, MC2R, SLC22A11, HSD17B2, ADRB2, CSNK2A2, CD80, MECP2, MAP2K1, RORA, IDH2, TENT5C, ST6GAL1, PAK2, ZAP70, KCNC1, PDE8A, LNPEP, PLA2G2A, APOB, NPC1L1, ERG, AKT3, RXRB, NDUFA12, ACKR3, HTR7, GATA3, IL17RA, CX3CR1, MAPK1, XIAP, CHRM5, EPHB2, PCSK5, PARP1, ATP1A4, PDE6C, GABRG1, GSR, FN1, NDUFB4, EPAS1, FABP1, CYP27B1, CAMK2G, S100B, ABCA1, VKORC1, SIGMAR1, EIF4A1, TUBB8, PLA2G4A, IL11RA, COMT, PRPF31, SETD2, HLF, GABRG3, RB1, IL17RC, WDR5, KCNJ11, FGF2, NAMPT, PDE3A, CYP2D6, MTNR1B, ARID1A, PHF6, CHRNB1, SLC6A1, MPO, CDK12, BCL2L1, SHBG, RYR2, BACE1, SORT1, GLS, RXRG, CRHR2, KCNG3, GLP1R, MAPK10, PTGER4, TBXAS1, GAPDH, GABRA2, CDC7, KLF6, CXCR1, KCNMA1, CD3D, TNNC1, NUP93, ITGB3, ST14, PTPN1, SERPINA6, WNT3A, CYP24A1, PRKAR1A, MMP7, GRIN3B, KMT2A, CTNNB1, HPRT1, HSD11B1, TOP2B, NF2, SLC12A1, DDX5, PSENEN, IDH1, GRM1, FABP5, KRAS, POLD1, SV2A, MIF, MAP2K2, GGCX, CSF2RB, CD81, PRKACA, MAP3K5, CA2, ADRA1A, FCGRT, CASK, CREBBP, GPR55, SF3B3, CSNK2A1, KCNK3, CALCR, MTOR, IGFBP2, CSNK1D, STAT6, HSPA8, CIC, SLC16A1, MC4R, ARID2, DNASE1, ADH1C, BDKRB2, PDE3B, CHRM2, SLC22A3, ALOX15, GRIA2, ACACA, CBR1, TRPC6, CD22, DRD2, KCNH1, TPSAB1, KCNV1, IL1B, P2RY1, PSMA1, CASP3, BMP4, SMARCA4, KCNC2, SCN5A, GLI1, DPYD, CDK2, CEBPA, FBXW7, CA1, HTR3B, RAMP3, DPP4, CCL5, SCN7A, PLA2G7, PLAU, BCL11A, TET2, PIK3R1, NDUFS8, CHRM1, ITGAL, MS4A1, SLC40A1, CRBN, TRPC3, VIPR2, PDE4A, TNFSF13B, CASP4, IMPDH1, RPL24, NTRK2, TRAP1, PDE4B, CD74, FUBP1, F9, MAPKAPK2, GUCY1A2, ESR2, GRM5, CTSD, CTSG, KCNG1, NOTCH3, PPP1CC, EIF2AK3, FGFR2, LIPE, ELAVL1, ADRA1D, DHFR, PSMB2, GLRB, FGFR1, PRKAB1, VHL, CCR4, KCNH4, CASP9, MDK, KLKB1, ITGB7, LIPC, CD4, KLK3, IDO1, PRKCB, GRIN1, FLT4, ALB, EIF3A, NDUFS1, CYP11B1, POLA1, BCHE, GRIN2D, FGR, TNK2, BMPR1A, SCTR, SHH, ATP4A, KCNQ4, CHUK, RYR3, KCNA2, NOD2, PDE1A, NCOA1, PRKG1, PIK3CD, CPT2, SLC18A2, VEGFA, F3, FAS, BLM, ITGB2, PAK1, ELANE, PTPN12, SLC12A2, PTK2, CCR1, P2RY2, JAK3, PRRX1, CAPN1, KCND3, PAX5, KCNN3, P2RX7, AXIN2, MC3R, NDUFS6, FASN, ATP1B3, ADAMTS5, CAMK4, PNP, SLC5A1, IL2, IGFBP5, SF3B1, ATP1A2, KCNA7, MTAP, MMP11, PTPN13, MME, GSK3A, CAPN2, MMP2, KCNN4, AFF4, RPL37, CDK9, EEF1A1, FXYD2, MAPK3, MYB, KCNA10, NDUFC2, HDAC9, KCNH5, F11, PDCD1, GCG, CHEK1, ALDH5A1, C5, EPHA2, SSTR4, GABRB3, SLC11A2, ALOX5AP, KCNH2, SULT1E1, RPS6KA1, ACP1, RET, APC, TMPRSS6, SRD5A2, NPM1, PLK4, APP, PTH1R, CES1, NGFR, IKBKB, VEGFB, CASP10, ACSL6, ARAF, HIF1A, ACHE, RAN, ARHGAP26, TAAR1, CYBB, TYR, HSD3B1, MAP2K6, CASP8, GABRA5, PTGER1, CHRNA1, CA14, KCNH6, DGAT1, CRTC3, NPSR1, CHRNG, SRC, KAT2B, PSMA6, MMP9, ERCC5, SELL, ABCC8, CTSL, BAP1, ACVR1B, BCR, USP7, ENPP2, HCK, USP6, NR5A1, GLUL, GABRB2, RNASEL, PTK6, GPER1, TGFBR1, SCN3A, UCHL1, PRKAA2, ARF1, ODC1, PIK3CG, GABRA6, ERAP1, FABP4, MAP2, PLG, ADRA2C, MMP13, ALK, F10, HPSE, KCNC4, COL1A1, TTK, PLD2, GRB2, CD274, FDPS, BTK, CTSK, TSPO, STK11, FPR2, IRAK1, HCRTR1, GABBR2, HCN4, RIPK1, BRD4, EIF4A2, GRK5, ADRA2A, CAMK2B, ADRA2B, FCER2, CSK, TGFB1, GRIK4, UGT2B7, PRNP, IL6ST, KDM6A, HRAS, NR1I3, PIM1, MALT1, GRIN3A, PRKD1, F12, IL2RB, HDAC11, NAT1, CBFB, MET, ADH1B, STS, GNAS, HSD3B2, PDGFB, ALDH1A1, ITPR1, NR5A2, MYD88, SFRP1, ATR, KCNC3, SMO, NDUFV2, GRIA3, FLT3, PEPD, PPP2CA, MYCN, GOLGA5, SFPQ, PGC, PCNA, TYMP, SLC6A2, CYP1A2, MPL, FABP2, NPPA, CDKN2A, MERTK, IL1R1, CSNK1E, GABRP, RPS6KB1, CA7, TUBB2A, TNFRSF8, AHR, PTK2B, STK39, LEF1, G6PD, LIMK1, NFE2L2, CDK4, TRHR, ROS1, NPR3, ADAM12, RPS24, CCL2, SNRNP200, PLCG2, IGFBP6, NDUFAF4, HRH4, SSTR3, OPRM1, SF3A1, CCKAR, BRCA2, HCN1, CASR, NQO1, SELP, S1PR3, F2RL1, PPARG, SLC22A2, CXCR4, HCAR2, CIITA, ADRB1, HPGD, SRPK1, ROCK2, AXL, LRRK2, LDHB, HSPA1B, AOC3, SELE, NGF, PDGFRB, MAPK9, EGLN2, HTR1B, PRKAA1, BIRC5, MED12, ATP1B2, ABCC1, HIPK2, KCND1, ADAM9, SYK, PTPN2, NRAS, OPRL1, IL12B, SF3B5, GFER, POLB, CHRNA4, NR0B2, FOLH1, CALCRL, TNF, DDR1, TGM1, CYP2C19, FUS, DICER1, DNMT3B, MMP10, NDUFA13, AKR1C1, HTR1A, PPP3CA, CACNA1G, CYP27A1, CTSS, HDAC4, SLC22A8, GSTP1, GLO1, NFKB2, NTRK1, SLC22A1, PTGFR, THRA, ECE1, CARM1, PLA2G6, TUBB1, ALOX12, DYRK1A, PPARA, PTGER2, CACNA1C, PLAT, TOP1, TMPRSS2, RARG, ACSL3, PPP1CA, SSTR2, ADRA1B, KCNS2, SMAD4, SCN10A, NDUFA1, PPAT, LATS1, TUBB6, ELF4, KMT2D, TLR7, XPO1, KCNH8, RIPK2, SLC5A2, GABRA1, RAF1, NDUFA9, PFKFB3, CD2, SNCA, NDUFB7, HSD17B1, NDUFB3, PKN1, PDE8B, CLTC, RPL3, DRD1, POLG, CCKBR, PRMT1, P2RY12, OXTR, PRKCI, CTSB, MAPK11, FBP1, JAK1, HDAC5, BCL2, ASIC1, RARA, GCGR, EPHB4, NOTCH4, BCL2A1, IMPA1, GABRA3, LDHA, PPARD, PPIA, SCN1A, CHAT, DRD5, PSMB8, CD3G, PRSS1, CCNB1, FER, NSD1, PDE4D, ALDH2, SLC2A1, AKR1B10, CA6, SSTR1, HMGCR, PAH, PDGFRA, NDUFB6, NPY1R, MAP3K14, KCNB1, KIT, ADAM33, HGF, IGFBP1, AKT1, ADAM17, RPS6KA3, FURIN, PTPN11, FAAH, AGTR1, CD19, CA12, CYP26A1, ORAI1, STAT5B, TTR, PARP2, CASP7, TCF12, IFNAR2, BRCA1, FPR1, GRIA4, OGT, LTB4R, F7, EHMT2, STAT3, JAK2, CACNA2D2, NQO2, MAP3K8, PTEN, SLC29A1, NDUFB5, TSHR, ACE, ITGB1, KCNQ5, NR1D1, DDX3X, PRF1, NLK, HTR6, PLK1, GABRD, ENO1, PDCD4, FCRL4, RRM1, RYR1, NR4A1, RPS6KA5, NDUFA11, CDK6, KCNF1, ERCC2, DDIT3, PCK1, DAPK1, AKT2, PDPK1, KCNH3, TXN, TNKS, MEN1, CCND3, ULK1, SCN9A, GAA, CSNK1A1, NPR1, MRTFA, CCR3, HSP90AA1, SLC15A1, SLC1A2, ALOX5, EGLN1, ADA, BAD, TYMS, MMP8, MST1R, CASP2, MAPK14, EPOR, GRIK1, TGFBR2, HDAC2, ASXL1, ADORA2A, SCNN1A, AURKA, DPEP1, KNG1, NR3C2, GABRA4, FOLR1, ABAT, RELA, HCN2, MAP3K1, KCND2, CSF3R, IL6, RPL14, GLRA1, SCN2A, NDUFA7, UMPS, CDH1, TPMT, MDM2, MGAM, LCK, RPS13, ABCG2, CACNA1A, PER1, IGFBP3, CDC25C, PKM, CCNE1, CYP3A4, APLNR, CHRNB4, PDE1B, VCAM1, NEDD4, ACE2, PSIP1, UTS2, CD86, CSF1R, NOS3, CASP1, KDM1A, HRH2, MAP3K7, BMPR2, NR2C2, ERN1, VDR, ATF1, GRM3, HDAC8, HDAC10, PGR, ERBB4, AVPR2, CHRM3, HCRTR2, KCNA3, SLC19A1, GRIN2B, KCNG2, CDC42, SLC46A1, FIP1L1, NDUFB1, MPG, KISS1R, PSMB9, NTRK3, PDE10A, GZMB, S1PR4, ATP4B, NOX4, LATS2, GIPR, AVPR1B, PTGER3, GLB1, OTC, ACVR1, IL1RAP, UGCG, SIRT2, CHEK2, ILK, FABP3, DDC, GGH, AGER, CA5B, PSMA2, BLK, NISCH, TOP1MT, GNRHR, AURKB, CCR6, BMP1, NDUFB8, CSF2RA, TPH2, KCNA6, LGALS8, SLC6A4, DMPK, NOTCH2, ADRB3, CHRM4, TUBB4B, FBXO11, IKBKE, GABRB1, PDE6A, RPL22, CCNA2, SERPINC1, MECOM, REN, PRPF38A, PDE5A, PRKCD, PDE6B, NDUFA3, BUB1, CD38, GUCY2C, EDNRB, CYP2J2, CACNA1B, KIF11, HTR2C, CDKL5, BDKRB1, DRD3, S1PR2, PTAFR, CYP1B1, HTR4, CD52, ITGA2B, POLE, PAK4, MYH11, CA3, LIPF, CYP1A1, THRAP3, MMP3, HPD, GLP2R, GIP, CDC25B, NDUFAF3, ABCB11, FOXP1, HNRNPA1, PTGS2, NF1, PGF, PYGM, GRIN2C, PDE7A, DNMT1, EPHX1, DNMT3A, ACVR2A, GCK, KDM5C, KLK7, FGF1, EZH2, NR1H3, PTGDR, ADCYAP1R1, NUP98, IL1RN, SLC1A3, CDK5, SCN11A, IL12A, PRKCG, IGFBP4, HTR2A, CYLD, ACP3, PDE4C, BRAF, CETP, LYN, IFNAR1, NR3C1, ABL2, IDE, FGFR3, GRIA1, TUBB3, HTR3A, BAX, PTGIR, F2R, DBH, FKBP4, NDUFA2, HSPA5, MCL1, CYP17A1, ICAM1, MAP3K3, RPS15A, NCOR2, TPH1, FCGR1A, DKK1, FKBP5, TH, PLAUR, IL5, MAPK12, PDE1C, MYC, MMP14, TUBA4A, ADAMTS4, SLC8A1, PRKCA, GRIK5, TOP2A, FAP, STK4, PRKCZ, CTLA4, DLG4, EIF2AK2, ABCB1, WT1, PSMB5, CASP6, DNM2, NDUFV1, HLA-DRB1
Column: NIHMS1651256-supplement-3.xlsx-Table_S2_Saturn_V_Library-Gene_Name; NIHMS1651256-supplement-4.xlsx-Table_S3_Ranked_Hits_H358-id; NIHMS1651256-supplement-5.xlsx-Table_S4_Ranked_Hits_H292-id
Caption: targets of currently available drugs or are immediately downstream of a directly targetable protein (**Table S2**)

Genes (946): LYRM9, IDH1, DPM1, CALCOCO2, SLC36A4, FUZ, CGB2, DDX59, PLOD2, ARMCX1, ACOT11, SELPLG, FHL2, FBXO34, SAMHD1, ZBTB41, PBDC1, BASP1, ANK1, ZNF714, SLC1A5, KCTD5, CARMIL2, MBP, STIL, POLR1B, FGFRL1, PARD3B, CAMK1D, NDRG3, TNFRSF10B, CDK2, REPIN1, PPP1R35, LRR1, CNOT6L, ZNF551, SHC1, CYB5A, RDH11, HLA-B, ZBTB2, DBNDD2, SPOCD1, C6orf132, CA11, GRIK2, LNX2, CYP39A1, ACTG1, SUMF2, ABCC1, SPC25, FOXRED2, SHC3, SNX7, RAP1GAP, PLXNB3, TIMM8A, ZNF300, SLC4A4, SLCO2A1, VAMP8, ABRACL, RWDD4, FLRT1, SLC18B1, WDR62, DOP1B, TSKU, SLC12A8, HAS3, ALDH3A1, USP53, PLK4, SORL1, FEN1, PABPC1L, KIF24, TSC22D3, UPF1, WEE1, CERS6, PALM2AKAP2, PLCG2, OPHN1, SELENOW, LPCAT3, SLC39A14, PSMB10, NXT1, ARFGEF3, DGAT2, HRNR, ATP9A, TNFRSF11B, PLEKHJ1, C19orf33, SULT1A4, PGD, SYVN1, KLHL18, NEDD9, TRIM59, EMC3, SLC7A11, PLPPR2, SLC47A1, ME1, NTHL1, S100A9, RNF138, TAP1, SLC25A37, PLAAT3, CENPQ, TCEAL8, PACSIN1, TPM1, KDM6A, SNRPD1, PI4K2B, RNF214, KIF9, NFRKB, HILPDA, PCDHGA4, PKN1, LYPD3, LRP8, BICC1, AKT3, GADD45A, TTPAL, TDP2, PLPP5, MICU2, CCR3, SAMD5, CASP3, C5AR2, TMEM120A, SLC38A4, SHROOM3, SAV1, ETS1, TIFA, LTBP3, MCM7, HNRNPUL1, NXPE3, C9orf40, DMKN, CORO1A, ZC3H12A, SERTAD4, SLC52A3, TNFSF15, CDC42EP3, CRELD1, ZNF22, GRPR, EIF4G3, PHACTR3, ZFYVE21, PAQR5, IRF7, CFAP20, THEM6, HYOU1, MYO3B, STMN1, ZNF772, C2orf15, MEIOC, IGSF10, LMCD1, UCK1, SLC7A5, UNKL, SH3BGRL2, C3orf38, GALR2, IFFO2, DNAJC17, CLIC5, KRABD1, COL4A1, KLK6, LPCAT4, WDR54, GCH1, PRXL2C, FHOD3, BMP3, ELOVL7, EPN3, TMEM63C, ACAP3, ETV7, DGKH, ZNF562, PHLPP1, ARHGAP5, RDX, DPCD, GSR, CSMD3, SPIN1, SYNPO, ETHE1, GOLGA2, GATA6, RBCK1, CAMTA2, RMI1, LTBR, MIGA1, ZNF738, ACOT2, BARD1, ALDH1A3, CDK1, KRT80, GIPC1, HDDC3, N4BP3, SH3D19, DDAH1, GFPT2, MCM10, NCAPH, PARD6A, HIVEP3, LRRC75B, ATP7A, SH3BP5, KLHL5, ZC3H6, CNTNAP3B, TWSG1, ARNT, TLCD2, GP1BB, CHKA, HCAR1, ZNF496, ZDHHC18, RNF24, NR2C2AP, POLR1G, OAT, TTF1, FKBP4, PTGER4, ZNF442, PSMB8, CDKN2AIP, CPPED1, RELB, SULT1A1, FGFR2, SEPTIN11, NFKB1, CLMP, PLXND1, LMNB2, VGLL1, NFATC2, DPP9, TMEM184A, TRIM16, CLCN6, ATP6V0E2, KHK, RFC3, ZNF530, RASSF5, MAFG, SLC9A9, CDCA4, WWC1, HLA-A, AFG2A, CCDC71L, CALM2, FKBP14, MAD2L1, NEU1, CREG1, NLRP1, GLUD1, PRPF4, GINS1, SIX1, DAPK1, STOX1, KLHL13, ZNF501, BID, POPDC3, RASEF, CHAC1, ETFB, TPM4, ANKRD13D, PHF19, DNA2, MXRA7, DNAJB4, POR, CEBPB, PIERCE1, KIAA0319, ASPH, COMMD7, CSRP2, KIF21B, WDR27, ZNF85, MOXD1, TMEM65, PTPRR, NLRC5, SERINC3, RPIA, CD163L1, PROS1, PMP22, CYP7B1, TBC1D14, MCF2L2, RFWD3, CPNE2, ARL5B, SPINT2, ARHGEF16, TIMM23B, DNAAF2, ROR1, KRT18, ZNF467, SOX5, ZNF701, ZNF365, CYP4F3, KRT8, UTP4, SLC3A2, CYP4F11, GPX2, NUP210, GSN, GPR19, SOWAHB, KYNU, SS18L2, CHST7, GLRX, MDP1, ST3GAL4, PIR, CDK5R2, EPHB3, CCNA2, RSPRY1, ABCC5, CXorf58, ZNF486, ERMARD, TIMM23, S100A14, DNAJC9, ZNF100, HIRIP3, TAPBPL, ZNF704, HELLS, BMAL1, KIF11, KRT86, RABGAP1L, AKR1B15, DNMT1, PSMB9, ITGB6, MYH9, FAM120B, MRPL57, PITPNM3, FGF5, MRPL33, ACD, RPS4Y1, GDPD1, PJA2, TNFAIP8, NECAB3, CCDC47, SAMD10, VAC14, SGK1, PRDX1, LIN54, TMEM218, CYB5D2, SLC47A2, ZNF107, DIPK1B, ERMAP, SLC25A5, PDE12, JHY, STC2, RBM3, IGF2, CEMIP2, SLC1A1, CST6, BICDL1, ZNF273, RNF170, TCF19, L3HYPDH, POC1A, KLHL35, DCAF16, MAGOH, SPPL2A, IGFBP3, CEP55, BRIP1, STK39, TMEM135, ARL2BP, RIPK2, GAREM1, SUGCT, STC1, SCD, IFNGR2, GDE1, HS3ST1, USP43, TNFRSF10D, ZNF675, BANK1, HECW1, HGSNAT, ZNF66, CAMK2D, NCR3LG1, TK1, DTX3, EPHA4, EGLN2, TCEAL1, CCNL2, KCNAB3, MPP3, SAMD12, PM20D2, INPP4B, MOB3B, SOX13, PDP1, GRINA, EVA1A, MID1, CDK4, AKR1B10, FTL, ARAP1, OSBPL10, EPHX1, CDC42BPG, GALNT10, LYPD1, PGBD4, SNRPG, ST6GALNAC5, ZNF93, DNMBP, DCK, ASF1B, TSTD1, NUDT12, DCTPP1, MIA2, MAPKAPK3, FLG, NUP62, MCAM, LMAN1, SLC26A6, PLEKHS1, CARD6, DMXL2, DCLRE1B, LRBA, PTGR1, RTKN2, ENTREP3, DPY19L1, CMTM3, SINHCAF, SFT2D1, AP4E1, WDR1, GON7, SLC6A6, ABCC2, ERCC6L, RXRA, REN, IRX5, CLDN9, SLC37A1, RSRP1, C4orf36, BEX5, AKR1C1, GLDC, USP31, AGFG1, SFXN2, AGAP1, USP5, AP1S2, RHOBTB2, ZNF443, CDCA5, PCDHGB3, ZBTB46, ARHGAP29, SH3GLB2, LSM7, TSPAN9, TBKBP1, FGFR3, CAMK2N1, CDT1, PCSK9, ANGPT1, AHCYL1, PPP2R2A, KLHDC8B, HMOX2, CAPN8, TSPAN1, OSMR, NIP7, MT1E, AKAP5, CHAF1A, SBK1, PARP8, HTATIP2, HABP4, HNRNPF, TTC9, E2F2, KIF1B, EPDR1, TEAD2, GPR160, GSE1, LRIG1, CCP110, FRAS1, SLFN13, TRIB3, RIMS2, MELK, MARCHF6, KLF6, DHX29, ADH1C, ZNF860, TDRKH, SREK1, CDK11A, CAMKK1, PAFAH1B3, FADS1, SLFN12, FBXO5, SH3TC1, SIX2, TUBB3, MIPEP, ACP3, DCTN6, TRPA1, MEX3D, BRCA2, EML3, TACC1, NPIPA7, SLC25A4, S100P, MTHFR, LTBP2, SCAMP1, LRAT, CLTA, CREB3L1, PC, MYL12A, AADAT, ARHGDIB, RPS21, PAQR4, STK11, SPP1, CKAP2L, YPEL3, CDH2, IPMK, TP53I11, FRMD5, DNM1, PKMYT1, NTMT1, SMIM14, MAB21L4, HAUS8, STK17A, CAB39, RMI2, ANKRD13A, MSH6, GPX3, GTPBP8, ABHD5, SRXN1, ZNF506, JAG2, HCN2, CSTA, SELENOH, B3GAT3, COXFA4L3, PPP1R1C, BCAS4, TTC17, IRF1, TMEM141, WLS, TMEM181, DKK3, DDX10, ARMC6, HKDC1, RAPGEFL1, DCAF8, ARHGAP10, PPP1R14C, B4GALT5, GAD1, SREBF1, ARRDC1, NMI, CENPO, DNAJB1, AKAP12, MACC1, NUDT14, ARHGEF11, REEP4, P4HA2, SOX12, B4GALNT1, IGSF8, TMEM108, UBE2C, BLVRB, PPIF, B3GNT2, SLC44A5, FMNL1, NNT, UNG, HFE, CAT, RNASEH2A, PCNA, ARHGEF18, ZFP3, CENPA, FERMT1, UBA6, AKR1C3, AURKB, ZNF367, AMOTL2, F2RL2, NGFR, KIAA1217, CCDC6, ZNF92, SLC35E2B, TLR6, NPC2, GNPNAT1, ELOVL6, KLHL17, MISO1, ZBED1, GNAL, ESAM, DIAPH3, GSTZ1, H2AC25, ORC6, FBXL5, SSR1, TET1, LOXL3, AREG, ZDHHC20, ARF6, GOLM2, CD274, G6PD, ABCD1, SOX9, PARM1, CDH3, DPH6, CCNB1IP1, IGF2R, ELP3, MBNL3, CNTNAP3, EIF5, GTF2IRD1, KRT6A, PRKACB, ZGRF1, SNPH, CDKN2C, IL17D, HMGB1, CDC14B, CRACDL, PTRH1, NCSTN, EZH2, NKTR, OVOL2, FHL1, LRP5, SCCPDH, GCLM, ATAD2, FAM120AOS, RORC, CSF1, CADM4, LRRCC1, USP40, MGST1, GALNT18, CTXN1, FADS3, RPL39L, CCDC88A, GLCE, PCDHGB4, TMSB4Y, FHIP2B, HSD3B7, INO80C, ANXA4, OAS3, SARAF, PNRC1, ATG9A, SOX4, ZNF823, MYO5B, AMPD2, ZNF626, SLBP, CORO2A, NRCAM, GRWD1, PRIM2, DSCC1, ULK1, ACOT4, CHST12, IFNGR1, BET1, ABCG1, FAM111B, COX6B2, PSME1, HMGB2, CDK6, ZFYVE19, DRAM2, GMDS, CMTM7, MRPS26, OSGIN1, USP38, COL8A1, ABHD4, UBAC1, ZNF695, GADD45B, YPEL2, PHF10, RAB2A, MFF, ZIK1, LEPR, GOLGA8A, CGB5, ZSCAN31, B3GLCT, MT1X, CEP89, PANX2, CMTM8, NHLRC3, CLGN, SKA3, AKIRIN2, PKN3, RFC2, ABCC3, CD109, ARHGAP28, SACK1D, TNFRSF1A, NAB1, PIGZ, POLE2, WBP2, BDNF, GCLC, FBXO27, GRAMD1B, C1QTNF9B, AKR1C2, ANXA3, MYEF2, CYFIP2, TMSB4X, PGCKA1, CTSL, ME3, MCM2, YWHAH, CMBL, DEK, TSPAN7, PLIN4, ZNF488, ZNF76, WNT7B, SH3RF1, PAQR3, ZDHHC21, FOXC1, RIT1, TCF25, SYT16, MAP2, MCM5, TRABD2B, CHPT1, NPIPA9, FYN, PPP1R13B, GCA, SERINC1, STS, CAPN1, CCNE2, NCDN, PARD6B, ZNF441, ATP6V0B, MVB12B, SYK, ISM1, NPHP1, WNT5A, PRKAB1, RTKN, NAMPT, HK1, ERCC5, ATN1, MCUB, PCOLCE2, ERLIN2, TMEM170A, RIBC2, COX14, C3orf52, PCGF5, ERP27, SPRY2, PSPH, ZNF620, PXDN, MICALL2, PSG3, C4orf46, SLC25A25, CD177, MTFR1L, ARAP3, ROS1, SPATS2L, JPH1, MAST4, IRAG2, ZFP36L1, ZNF253, RLN2, AGPAT2, GCNT1, DUSP9, MBLAC1, SIX4, AGTRAP, LSR, ACOT13, SORT1, NSD3, IFT22, GSDMC, ANXA10, TKT, VEPH1, ARHGEF28, ODAPH, TDRD7, MT2A, IGFN1
Column: NIHMS1651256-supplement-2.xlsx-Table_S1_DEG-ensg
Caption: expressed genes in DKO clones compared with all other groups (q value < 0.05) (**Table S1**)

Genes (949): F8A1, THEM6, OAS3, WDR62, NUP210, OAT, BDNF, ABCG1, KRT6A, B3GAT3, KIAA0319, HAS3, ST6GALNAC5, DUSP9, ITGB6, GAREM1, RDX, SNRPG, RPS21, WEE1, SRXN1, PKMYT1, ZDHHC18, TRIM59, C2orf81, LNX2, CHST12, MAGOH, SREK1, GPR19, DCTPP1, CDKN2C, SAMD5, HLA-B, SUGCT, LYRM9, SLC25A25, CAB39, TIFA, HS3ST1, OSMR, PCDHGA4, DCLRE1B, AKR1B10, REPIN1, CEMIP2, RAP1GAP, ATP6V0E2, VGLL1, HSD3B7, CYP39A1, AP4E1, EZH2, ACTG1, ZNF620, TTF1, WBP2, OVOL2, GRIK2, ERMAP, LRAT, HYOU1, MCM10, CYP7B1, BID, GOLGA8A, CD274, BRIP1, HIRIP3, MRPL57, KRABD1, STS, CCNA2, PGBD4, PBDC1, ETS1, GLDC, DNAJB4, RNF138, SPATS2L, DOP1B, ZNF442, RNF24, SERINC3, KLHL17, MARCHF6, PXDN, SCD, S100P, CD163L1, NAMPT, SOX5, SLC18B1, MCM7, ROS1, ACOT4, ALDH1A3, YPEL2, GOLM2, CDCA5, COX6B2, RIPK2, RTKN2, CYFIP2, ZIK1, WDR1, CREG1, PRPF4, EGLN2, BICDL1, GPX3, GCA, IGF2R, ARFGEF3, CDK1, NKTR, B4GALT5, KRT80, SLC1A1, YWHAH, ACOT2, WDR54, BCAS4, SPPL2A, RIBC2, STC2, CAMK2D, CAMKK1, TSPAN1, CLGN, B4GALNT1, CHST7, SELENOW, PANX2, NPHP1, MISO1, AKAP12, SLC7A11, CA11, ZNF300, ZNF467, WWC1, CSMD3, DDX10, ANXA4, UNG, SH3BP5, SORT1, PTGER4, NAB1, TRPA1, KLHDC8B, PGD, CMTM8, PKN3, CCDC6, ZFP36L1, FBXL5, ZNF562, TIMM8A, LRIG1, BMP3, SERINC1, IRAG2, SHC3, CLCN6, ZSCAN31, CST6, REEP4, ZNF76, MICU2, PTPRR, JHY, S100A9, ABCC1, SORL1, HTATIP2, KLHL5, CCDC47, ZNF675, RWDD4, LTBP2, TWSG1, ZDHHC21, GP1BB, KRT8, LMCD1, SELPLG, FAM120B, KRT18, ABCD1, TAP1, NECAB3, NEDD9, N4BP3, DCAF8, OSBPL10, HNRNPUL1, TAPBPL, PI4K2B, CARMIL2, LIN54, SNPH, CMTM3, PHF19, NRCAM, RBM3, PIR, LPCAT4, SOD2, ZNF738, CDC42EP3, SIX1, PLXNB3, VAC14, C3orf38, FGF5, TMEM184A, HIVEP3, MAFG, NFATC2, PHF10, SYVN1, PPP1R14C, GSE1, SLBP, PRDX1, PRKAB1, AKR1C1, AURKB, CENPA, C6orf132, RXRA, BMAL1, CDK5R2, CSTA, RIMS2, EMC3, GSTZ1, HAUS8, ZNF501, CALM2, ACOT11, YPEL3, EVA1A, ARHGAP29, NTHL1, PACSIN1, AGAP1, CENPO, SELENOH, LEPR, TCEAL1, RASEF, SPINT2, ZNF551, LRBA, CLMP, RLN2, VEPH1, RFWD3, FERMT1, CAMTA2, MAD2L1, PARD6B, AKIRIN2, NUDT12, FKBP4, FAM120AOS, KDM6A, PGCKA1, TDRKH, SLCO2A1, MCAM, CPPED1, GAD1, MBLAC1, LYPD3, PARD3B, DGAT2, RAB2A, TMEM120A, MRPL33, MCM2, SFT2D1, PLK4, KHK, CXorf58, FOXRED2, FADS3, BASP1, INO80C, ATP6V0B, USP40, ZBTB41, ABCC2, CNTNAP3B, CLDN9, FRAS1, DNM1, GSDMC, ODAPH, CLIC5, LRRC75B, SH3BGRL2, SLC38A4, ACP3, MBP, MIA2, SOX12, SARAF, NLRP1, ENTREP3, ULK1, C4orf46, NHLRC3, ZNF772, NUDT14, CDH2, DIAPH3, ERCC5, PLCG2, SNX7, KIF24, MCM5, TKT, GPR160, DSCC1, TNFSF15, FAM111B, PPP1R1C, ETFB, CDK6, WNT7B, MAST4, GLRX, RELB, COMMD7, ZFP3, ZNF66, SYT16, ZC3H12A, PPP1R13B, RMI2, ACD, ZBED1, KIAA1217, F2RL2, TK1, CHAC1, CDK2, RPL39L, USP53, KLF6, SCAMP1, ABRACL, SAMD12, FLG, DDX59, PPP2R2A, HCAR1, MACC1, MTFR1L, DPCD, ZFYVE21, AKAP5, KYNU, CLTA, CAPN1, SLFN13, GATA6, CYP4F3, HMOX2, CGB5, SLC6A6, TMEM108, PARP8, MAB21L4, ZNF530, SHROOM3, ARAP1, GINS1, CCNE2, CDK4, IRF7, DNAAF2, CHKA, PSMB10, LPCAT3, NOX5, GLUD1, SERTAD4, IFNGR1, RTKN, DNAJC9, TCEAL8, FBXO27, ERMARD, FKBP14, POLE2, SACK1D, UCK1, UNKL, PLPP5, ME3, TPM4, TLCD2, POR, FBXO5, ASF1B, RAPGEFL1, SLC39A14, GCH1, PAQR4, LTBR, FRMD5, HKDC1, PMP22, ABHD4, DPH6, SSR1, POPDC3, CCNB1IP1, PIGZ, CCNL2, BET1, ISM1, NFKB1, NPC2, NR2C2AP, ZNF367, CCP110, EIF5, ZNF22, NCSTN, ARMC6, SAMHD1, STK11, ARF6, NNT, SOX13, PLXND1, SOWAHB, TP53I11, ARHGAP10, SH3TC1, PITPNM3, MEIOC, PAGR1, TTC17, GTF2IRD1, AKR1C3, CAMK1D, CDC42BPG, ARHGEF28, ANKRD13A, DDAH1, KLHL18, PSME1, PJA2, PARD6A, PDE12, MT1E, REN, INPP4B, TSKU, CASP3, ZNF488, PARM1, BRCA2, CCDC88A, GCNT1, BARD1, SULT1A4, TMSB4Y, RNF214, RMI1, GSR, RSRP1, EML3, PHACTR3, SPC25, DBNDD2, IGSF10, ACOT13, MYH9, CDK11A, PRKACB, ARAP3, MPP3, LMNB2, ZNF860, ZNF704, ADH1C, LSM7, DNMT1, MDP1, PC, S100A14, PAQR5, AP1S2, PRIM2, EPHB3, AGFG1, MOB3B, TNFRSF11B, TBKBP1, SAV1, JPH1, ALDH3A1, SULT1A1, HK1, GNPNAT1, ZFYVE19, DPY19L1, C4orf36, GSN, STMN1, IPMK, NCAPH, HDDC3, OPHN1, SPP1, TNFRSF10D, DAPK1, ROR1, LTBP3, KLK6, IGFN1, LRP5, ZBTB46, MTHFR, HMGB2, RSPRY1, USP31, B3GLCT, C3orf52, ZDHHC20, NXPE3, GCLM, B3GNT2, SMIM14, NPIPA7, ANKRD13D, SNRPD1, FGFR3, CDC14B, VAMP8, IRF1, PTGR1, NFRKB, GPX2, MYO5B, TMEM170A, SPOCD1, ME1, G6PD, FGFRL1, LRRCC1, PIERCE1, NLRC5, GNAL, SGK1, RORC, GRINA, SREBF1, HABP4, EPDR1, ESAM, CARD6, ATN1, MYEF2, JAG2, H2AC25, PCDHGB4, TNFRSF10B, ARHGAP28, LMAN1, PLOD2, ZNF93, ZNF100, ABCC3, HILPDA, CD109, SLC1A5, OSGIN1, PALM2AKAP2, MCUB, HCN2, USP38, RPS4Y1, PCDHGB3, DHX29, TMEM181, TRIB3, KCTD5, HRNR, GRWD1, ZNF365, GDE1, FADS1, SLC47A1, MID1, PAFAH1B3, SLC25A4, TET1, SOX9, SS18L2, PKN1, ELOVL6, AMPD2, CRELD1, PCGF5, AADAT, ELP3, RNASEH2A, HLA-A, FLRT1, CREB3L1, SKA3, NXT1, ST3GAL4, TRABD2B, SIX4, GIPC1, DMXL2, SLC36A4, ERP27, STK39, FGFR2, LRR1, PPIF, TIMM23B, CADM4, IFFO2, ARHGEF11, ZNF695, CERS6, AMOTL2, MRPS26, CHAF1A, STC1, KIF9, NIP7, FYN, ETHE1, DCAF16, GALNT18, ARNT, MICALL2, CYB5A, TDRD7, SLC9A9, RNF170, ZNF506, CCR3, SLC25A5, IGFBP3, CCDC71L, WNT5A, ZNF496, MVB12B, TACC1, SCCPDH, HELLS, PTRH1, GON7, DIPK1B, SH3GLB2, C5AR2, CSF1, CTSL, TRIM16, ABHD5, TUBB3, RFC2, SLC47A2, MAP2, PSPH, TCF19, PSG3, TCF25, ZNF273, POLR1B, ZBTB2, CDKN2AIP, MSH6, DCK, CAT, USP5, AFG2A, SLC3A2, TMEM141, RASSF5, CYB5D2, DKK3, POLR1G, EPHA4, BICC1, TTPAL, PABPC1L, DTX3, ZNF443, EIF4G3, UBE2C, NEU1, LSR, NMI, ERCC6L, CFAP20, CD177, TMEM218, AGTRAP, DPM1, CMTM7, ZGRF1, SAMD10, KIF21B, SUMF2, IDH1, ARL5B, CGB2, MCF2L2, ARHGEF16, FMNL1, SFXN2, ZNF714, CEP89, KRT86, CDH3, DRAM2, WLS, PLIN4, CEBPB, RDH11, PRXL2C, TNFRSF1A, IL17D, CAMK2N1, C1QTNF9B, GTPBP8, ACAP3, PNRC1, NSD3, ELOVL7, RBCK1, ZNF701, SLC52A3, STIL, ASPH, RFC3, TTC9, COX14, ERLIN2, FBXO34, MELK, DEK, CRACDL, PLEKHS1, SIX2, CORO1A, ZNF626, DMKN, SYK, BEX5, EPHX1, UTP4, GDPD1, CORO2A, FHL2, TDP2, SLC26A6, PCNA, CKAP2L, PCSK9, AHCYL1, AKR1C2, TNFAIP8, ARL2BP, FOXC1, CDCA4, UPF1, SPIN1, PSMB9, SPRY2, PAQR3, PCOLCE2, GALR2, SLC35E2B, LRP8, ATG9A, MYL12A, KIF1B, MBNL3, DNMBP, MXRA7, CALCOCO2, MT2A, MT1X, MARCKS, SOX4, SLFN12, HFE, DNAJC17, DNAJB1, SLC7A5, CNTNAP3, CMBL, PROS1, FEN1, NCR3LG1, PPP1R35, DGKH, ARHGEF18, MIPEP, ATP7A, SBK1, FHL1, ATAD2, CEP55, AKR1B15, POC1A, CNOT6L, UBAC1, ARMCX1, IGSF8, DNA2, MOXD1, MEX3D, ORC6, ATP9A, LOXL3, WDR27, RABGAP1L, KCNAB3, TLR6, IGF2, ARHGDIB, GLCE, EPN3, KLHL35, PDP1, GOLGA2, NDRG3, SH3D19, AREG, NUP62, BANK1, USP43, TSPAN7, NCDN, KIF11, ANGPT1, CPNE2, ZNF253, L3HYPDH, TMEM65, TMSB4X, KLHL13, ETV7, IRX5, TSPAN9, SINHCAF, DCTN6, TEAD2, SEPTIN11, RPIA, SYNPO, GRAMD1B, ANXA10, SLC4A4, SLC37A1, FHIP2B, STK17A, MGST1, CYP4F11, COL4A1, HECW1, E2F2, NTMT1, GADD45A, KLHL23, P4HA2, AGPAT2, MIGA1, IFT22, GCLC, ZNF486, PLEKHJ1, GADD45B, MFF, C19orf33, C9orf40, IFNGR2, FUZ, PM20D2, MAPKAPK3, ZNF823, CENPQ, NGFR, SLC44A5, GFPT2, CAPN8, GALNT10, TSC22D3, TPM1, CHPT1, PSMB8, MYO3B, UBA6, ANK1, COL8A1, ZNF85, CDT1, TMEM135, ZNF441, CTXN1, AKT3, TMEM63C, CSRP2, RHOBTB2, ZC3H6, HGSNAT, ZNF92, PHLPP1, BLVRB, ABCC5, HNRNPF, ARRDC1, TBC1D14, LYPD1, SH3RF1, FHOD3, DPP9, SHC1, SLC25A37, ANXA3, ARHGAP5, COXFA4L3, PLAAT3, FTL, ZNF107, SLC12A8, GMDS, STOX1, HMGB1, GRPR, RIT1, TSTD1
Column: NIHMS1651256-supplement-2.xlsx-Table_S1_DEG-target_id
Caption: expressed genes in DKO clones compared with all other groups (q value < 0.05) (**Table S1**)

Paper: PMC7722473
